Paper: PMC526512
Source: Rummagene, which extracts columns of genes from supplementary tables. Genes are given as human symbols even where the study used another organism, and not in the table's order.

Column: pbio.0030007.st001.xls-Sheet1-Gene
Caption: CNEs across the genome, we generated a total of 165 clusters, including 19 singletons (**Table S1**)  Chromosomal Locations of Genes Associated with CNE Clusters in the Human Genome (from Ensembl)(40 KB XLS)  Click here for additional data file
Genes (135): FOXD3, PITX3, TBX20, NR2E1, ZNF503, POU4F2, FIGN, ZNF407, NKX6-1, MAF, PRDM16, TCF4, VRK1, OTX1, ISL1, POU4F1, MAB21L1, LHX2, TIAL1, HOXB1, GPATCH8, BDNF, LMO1, TBR1, NR4A2, SPRY1, OTX2, FOXP2, MEIS1, HMX2, KCTD15, MEIS2, LMO4, IKZF1, CTBP2, NR2F2, RUNX3, NEUROD6, PAX6, TFAP2D, SOX14, ID2, CXXC4, SP3, PAX2, TAF4B, FOXP1, MAB21L2, DACH1, RFX2, SATB1, BCL11B, LDB2, TFAP2A, GBX2, ZIC1, EBF3, ESRRG, NKX6-2, GLI3, ETV1, SOX5, DLX5, ST18, SP5, ZFPM2, ID4, OTP, IRX6, NPAS3, BCL11A, AUTS2, CELF2, TCF12, FZD10, JARID2, SOX21, ZBTB18, RYBP, ESRRB, ZEB2, NKX3-2, PITX2, BARHL2, ZIC2, PTCH1, TCF7L2, OLIG3, ZFHX3, HHIP, HOXD13, SOX9, ZNF516, ZNF281, HOXA2, CSTF3, SOX1, MECOM, POU3F2, POU6F2, TOB1, EMX2, SOX6, SYT1, IRX4, BAZ2B, POU3F1, HHEX, SOX11, TBX2, ZBTB16, FOXB1, RERE, ARX, PHF14, SALL3, LHX9, MEF2C, SP8, PAX7, SHOX2, BTF3, CUX2, POU3F3, EYA1, LHX1, TLE3, BHLHE22, PHOX2B, GSX1, PAX9, NR2F1, WWOX, SOX2, SMAD3
